Paper: PMC9928583
Source: Rummagene, which extracts columns of genes from supplementary tables. Genes are given as human symbols even where the study used another organism, and not in the table's order.

Column: 41556_2022_1071_MOESM3_ESM.xlsx-Table_2_PM_HM-PG_Genes
Caption: biosynthesis reduced in the absence of PARL, while OXPHOS subunits were not affected (Fig. **1**)  Supplementary Tables 1 and 2
Genes (377): SLC16A10 GAS1 OR1M1 ADGRA3 LY6K CD9 C2CD2L AGRN SLC4A7 ATP6V0A2 PLAUR BSG LRP11 ABCC11 PTPRJ GRPR PROCR ATRAID CYSTM1 SCFD2 ATP6AP2 EPHA5 ITGB5 SDC4 GPC5 PTPRF TMEM63A TM7SF3 NRP2 TRAPPC14 ADCY9 ITPRIP SIDT2 ECE1 CERCAM LIFR GNAO1 CFB PIP4P1 ADCY7 RAB22A SLC16A7 TSPAN9 PTPRK CPNE8 SYNGR1 ADCY6 RNPEP NECTIN3 PTK7 ANOS1 CPM PTOV1 DLGAP4 SEPTIN5 PMEPA1 ABCA2 TMEM120A WNT5A TTYH3 PAM SLITRK4 KCNN4 RHBDF2 CD99L2 GNG12 TFRC SLC6A9 PLXNB1 SDC1 CD47 GGT1 SLC22A3 CLCNKB HFE SLC6A6 RAB5C GPRIN1 LRP8 SMPD1 CD58 TNFRSF10B SLC7A11 PIP4P2 ITGA5 SLC38A1 GPR83 SLC52A2 PDE6A ICAM1 ATP9B EHD1 CD59 GLIPR1 PPP1R16A GNG5 M6PR PLXND1 JAG1 SEZ6L2 EFHD2 RAB8B FAT4 SLC20A2 PNN NPTX1 SIRPA DAGLB LMBRD2 SERINC3 GGT7 C5AR2 PALM2AKAP2 ITGA6 BCAM SLC26A2 PLPP6 CD82 EEPD1 SLC43A2 GPRC5A EFNB2 SURF2 SLC2A8 LAMTOR3 ROR2 TNFRSF12A ITGA1 RAB5B ZDHHC5 ITGA3 SLC29A2 DGAT1 DIP2A MET SLC1A5 CYBRD1 BORCS5 ANO10 LMBRD1 ADAM22 SNAP47 ITGA11 SYT12 SLCO2A1 ABCC5 SERINC1 SLC7A2 SVIP NEXN FAT3 TRPC4AP ULBP3 VASN KIAA1549 ATP9A RDX ADAM23 PLPP1 LY6D ITGB4 OLR1 FZD6 SLC7A6 KIRREL1 SLC6A15 TLCD1 LAMTOR1 SLC39A1 SLC19A1 F2 EMP3 GAA ABHD6 PIGU AXL SERPINC1 SLC12A7 SLC5A6 SLC3A2 INSR VPS35L SLC2A6 MICB CA12 ATP2B4 CPD ANKH SLC29A1 F3 SLC41A1 ENG TMEM184A CNST TSPAN4 UBL3 NIPA1 IL17RA CD46 ATP1A4 SLC5A3 HGSNAT LRIG1 NPR1 SMPDL3B CD55 ABCC1 DNER TGFBI SLC16A1 CELSR1 TF CNNM4 STX7 IGSF8 RELL1 FZD1 ALPL ZMAT3 SLC12A9 EPHA2 RAB3D GPR183 SLC1A4 SCAMP1 LAMP2 SLITRK5 PLXNA3 IFNAR1 EPCAM LAMTOR2 PTPRA SLC47A1 ATP2B1 ADGRL1 ACVR1 STRA6 ANO8 TNFRSF1A ADAM15 RASL10A RND3 MUC16 IL6ST PSAP TMEM147 BMPR1A IL13RA1 CADM1 RRAS F5 EFNA5 MYADM ATP6V0C FAM171A1 SLC31A1 SLC38A5 LHFPL2 STX2 CEMIP2 COL25A1 FLOT2 EFNA1 SLC16A3 GDE1 TMEM179B ABCC4 RHOF PLD2 CD81 SLC12A4 CRIM1 SLC44A2 OSMR NECTIN2 CA9 ITFG1 TUSC3 PGAP6 PALM SCRIB SLC12A6 CD70 SLCO4A1 SLC41A3 MBLAC2 SLC15A4 TMEM63B IFNGR1 ANTXR1 CSF2RA CYB5R1 KCTD3 FLOT1 TBXA2R ECEL1 DDX50 GRAMD1B TMEM59 ARL6IP5 PCYOX1 DENND2B MISP CD63 BTN2A1 VANGL1 TRPM7 SLC39A14 ATP1B3 EPS8 ITGAE CMTM6 MPP1 NEGR1 HAS1 RAB27B STX3 EPHA7 SDC2 COBL CSPG4 SYTL4 DSG2 RAB4B SPPL2A SLC6A8 TCAF1 ATP1B1 PCDH7 SLC9A6 SMIM1 IL10RB RECK GPNMB NPTN CLMP TNFRSF10D ARID2 HMOX2 MORF4L2 NCEH1 SLCO3A1 ENPP1 ABCC10 SLC7A1 MANBA ABHD17B PRCP RALA SLC20A1 FLRT2 JPH1 IGF1R CNNM3 SLC1A3 SLC39A3 FLVCR1 IFITM2 RAB42 KCNK1 LRRC8A CNNM2 ROBO2 CD83 INPP5A IFITM3 WDR13 ABHD12 ADGRE2 HSPG2 SLC4A2 L1CAM F11R TMX3 SGPP1 MYOF RALB

Column: 41556_2022_1071_MOESM3_ESM.xlsx-Table_2_MitoCarta_3_0-PG_Genes
Caption: biosynthesis reduced in the absence of PARL, while OXPHOS subunits were not affected (Fig. **1**)  Supplementary Tables 1 and 2
Genes (889): TIMM22 METTL5 MRPL49 GUK1 TSPO NME4 RNASEH1 PTRH1 MRM1 NDUFA13 PHB1 MT-ND5 ABCB8 COX6A1 NDUFA7 DTYMK OSGEPL1 PDHX NT5DC3 NDUFAF6 ABCB7 MRPL19 C8orf82 RECQL4 BCL2L13 TIMM17B COQ8B HSD17B10 DNAJA3 ATP5MG RMDN1 MRPS26 SLC25A19 MPC2 MPV17 DARS2 SUCLG1 ACLY COMT MTIF2 ACOT7 MCCC1 MRPL41 TIMM29 ME2 GRHPR COA6 COX4I1 ACAA2 ATP5PO MRPL39 TMEM126A GFER SDHC COQ8A MIGA2 PDE12 ATAD3B KYAT3 MRPS12 OSBPL1A COX11 PRDX2 OXNAD1 MTHFD1L DGLUCY SNAP29 MRPL3 HCCS MTG2 OXR1 FDPS PPTC7 SLC25A42 ALDH2 TIMM17A TK2 NIPSNAP3A SFXN4 GOT2 RARS2 TFB1M LIG3 AIFM1 SCO1 MPV17L NDUFB7 YRDC CAT MRPS15 SARS2 TOMM20 DBI HARS2 COQ10B PHYH ATAD1 PET100 HIGD1A DNM1L TMEM11 OMA1 MTRF1L CYB5R3 RPUSD4 NDUFB3 NDUFS8 PLGRKT ANTKMT NDUFAF7 COX7A2 PITRM1 BCL2L1 SDHAF4 DMAC2L SND1 MLYCD MRPS34 GRPEL1 TXNRD1 NFS1 AKAP10 TRUB2 MRPS18A MRPL23 GPD2 ACADM PDP1 AK2 SUCLA2 ACAA1 CBR4 TST MTG1 TFB2M NDUFB4 ACAD8 DNAJC19 DMAC1 MRPL40 NARS2 BDH1 SSBP1 ALDH3A2 NDUFB9 OCIAD1 SPHK2 HMGCL SFXN3 DNLZ CHCHD3 PDPR ALDH5A1 IDH3G PRXL2A NDUFA1 MRPS24 RBFA MT-ND4 ETFB MRPL18 HIBADH SLC25A10 HINT1 FH CRYZ CYCS NDUFB1 OPA3 HEBP1 NDUFB8 PDF COX6C UNG NDUFAF4 MRPS30 MRPL2 ARL2 DHRS1 NADK2 MTX1 MGST3 COX15 YARS2 NIF3L1 NDUFV1 IDI1 HTRA2 CMC1 MIMS1 NDUFV2 MCAT GPX4 RAB24 MRPL12 SPTLC2 SYNJ2BP ARF5 FKBP10 MRPL35 TRMT1 MALSU1 AK3 SPR CISD3 ATP5PB MRPL46 TMEM205 OGDH GRPEL2 COQ2 IARS2 NRDC COA3 LYPLA1 ECHDC1 HADHA SLC25A4 FAHD1 AURKAIP1 MECR KGD4 ATP5MF PMPCB CS NDUFS5 QTRT1 BCS1L MIPEP AK4 FASTKD3 ISOC2 ECI1 FUNDC2 UQCC1 MRPS7 DHRS4 DUT MRPL24 NDUFA6 MRPS16 MTIF3 MRPL22 MRPL38 HAGH MIEF2 ACADS PC SMIM8 BAX ACP6 PRDX6 MRPS18B BCKDHA HIGD2A NDUFS4 OAT AGMAT OXA1L VPS13D HDHD5 VWA8 TRAP1 MAIP1 QRSL1 COA1 OCIAD2 ISCA1 MTX2 BOLA3 IDH3B LYPLAL1 HSCB NUDT13 MCCC2 GPX1 SUPV3L1 PREPL NSUN2 ACOT9 MRPL37 MCEE SLC25A51 NIT1 ABCD3 UQCRFS1 RIDA BID NDUFB6 MRPS33 UQCR11 MT-CO2 RAB5IF FDXR ECHS1 TTC19 PLSCR3 MRPL43 CHCHD4 ABHD11 LYRM7 PISD MRPL55 PRDX3 POLDIP2 MIMS2 METTL8 MMAB MFN2 NGRN GHITM MRPS35 COX19 FOXRED1 BAD METAP1D MRPS27 TOMM40 MTCH1 GTPBP10 NDUFA11 SOD1 NDUFA8 PAICS NUDT19 ROMO1 LARS2 HTD2 COX16 AHCYL1 PTPMT1 HSPD1 TRMU NDUFS7 FDX1 TOP3A MT-CO1 TMEM126B SLC25A43 NDUFA10 HDHD3 TIMM23 ABCD1 ALKBH1 SFXN1 MRPL47 MAVS NT5DC2 PARK7 POLG2 ATP5F1C TACO1 LETM1 HSDL2 PTCD3 NOCT NDUFA9 COA4 MRPL11 PNKD PLD6 NDUFS6 CMC2 SIRT3 MRPL20 MRPS6 NDUFA3 HEMK1 AUH MRPL57 CHPT1 PXMP4 GSTZ1 CCDC51 UQCR10 DIABLO NDUFS3 NBR1 MRPL58 FTH1 IDE TRMT10C ALDH7A1 LDHB COQ6 SPIRE1 TRMT2B TIMM8A MSRB2 SLC25A46 YME1L1 FUNDC1 MRPL44 DDX28 QDPR COX7C ECHDC3 PPA2 TAMM41 ALDH6A1 ACAD10 UQCC2 CHCHD1 PTCD1 PDSS1 ARMC10 NDUFAF1 PDK3 LONP1 SURF1 CPOX MFF YBEY PNPLA8 MRPL54 FKBP8 MTERF3 TSFM STARD7 SDHA SLC25A33 CHDH FIS1 FLAD1 MTFR1 PTCD2 GSTK1 MICOS10 MRPS21 GCAT MRPS17 PHB2 MRRF TOMM22 IMMT VARS2 MRPL33 CYB5B PTGES2 TRIT1 VDAC2 MRPL50 GLRX2 DHTKD1 BCL2L11 CLYBL DLST RDH14 MRPL4 METTL17 HINT2 L2HGDH SLC30A9 COQ5 SLC25A11 PXMP2 PYCR2 PEX11B SLC25A6 MRPS18C MRPS2 METTL15 FAHD2A MYO19 GOLPH3 CHCHD6 PDK2 MRPL14 NDUFB10 TRMT5 PDK4 AFG1L UQCRQ SMIM20 PCK2 GSR SLC25A16 EARS2 SQOR GTPBP6 TEFM PCBD2 PTGR3 C1QBP THG1L PLPBP COX5B ALDH4A1 SCP2 MPST NUDT8 CISD1 NDUFB11 SLC25A5 GTPBP3 SIRT5 NDUFC2 FASTKD4 RMND1 AGPAT4 DHODH SLC25A25 GRSF1 ISCU ACAT1 SFXN2 NDUFA5 RPIA LAP3 CRAT ABCB6 MT-ATP6 ACACA CYP11B2 NAXD BCKDHB AARS2 COX7B TRMT61B UQCRC2 ATP5MK NME6 PDHB APEX1 NUDT2 IVD PMPCA SDSL ACSF3 MRPS25 TXN2 RMDN3 PPOX DNAJC15 DCXR GLRX5 APOOL ADCK1 ATP5ME CLPB MTERF1 ACSF2 SLC25A24 SLC25A20 PUS1 TOMM34 MCU MRPL53 MDH2 GLS PDSS2 MRPS11 ATP5F1A CHCHD2 MTHFD2 ACAD11 SLC25A12 MRPL1 HSPE1 MTCH2 HTATIP2 MIEF1 BCKDK MFN1 COQ7 MRPL21 PGAM5 TRNT1 PRKACA MMUT MTFMT SPATA20 TMLHE COXFA4 MICU1 SDR39U1 SLC25A22 MTFR1L ALDH18A1 AKAP1 STOML2 LIAS MRPS31 MRPL32 TWNK AGK TOMM70 ATP5F1B CROT PDE2A CPT2 ECH1 ETFDH OXCT1 NNT COASY PRELID3B NDUFAF3 MCL1 TIMM44 MACROD1 ENDOG MRPL30 ATPSCKMT HADH TIMMDC1 ETFA CLPX LACTB2 LACTB ELAC2 REXO2 DCAKD NTHL1 GATB NFU1 DAP3 LYRM2 TIMM13 SOD2 CDK5RAP1 ETFRF1 MTX3 NUDT9 CLPP SLC25A30 CASP3 MTRES1 COX17 PPIF ALDH9A1 ERAL1 MIGA1 MTPAP APOO ACADVL XPNPEP3 MRM2 DHRS7B FASTKD1 SLC25A44 TCAIM MICOS13 GCSH NME3 SELENOO ANGEL2 UQCC4 TMEM177 MCUR1 TFAM HPDL FASTKD2 HSDL1 FAM162A RCC1L UQCRC1 SLC25A13 ACOT13 COX5A PRDX5 PYCR1 MRPL34 RSAD1 COX6B1 NSUN4 HSPA9 ECSIT DUS2 PMAIP1 SLC25A3 MRPS23 TOMM7 IMMP1L SLC25A15 MRPS22 DHX30 NIPSNAP1 NUBPL AGPAT5 COX7A2L OPA1 FECH PGS1 NDUFA12 ECI2 EXOG MRPL42 ATP5F1D ETHE1 MGME1 HIBCH PCCA AIFM2 NOA1 MRPL51 ABHD10 DECR1 TIMM10B TMEM14C TIMM9 EXD2 ACAD9 MTO1 GFM2 VDAC3 LETMD1 UQCC3 MRPL10 SDHB MT-ND1 SLC25A1 GFM1 MRPS5 PRDX4 FPGS COQ3 HINT3 RHOT1 NIPSNAP2 OXSM NDUFS2 AFG3L2 ALAS1 PDK1 MT-ND3 TIMM21 MRPL15 THEM4 LYRM1 ATP5MJ D2HGDH MIX23 COX20 SLC25A29 ARMCX2 PTRH2 SAMM50 RPUSD3 COX18 BCAT2 NDUFAF2 ATPAF1 MMAA DGUOK NUDT5 MT-CYB SLC25A32 RTN4IP1 POLB GADD45GIP1 GCDH CCDC127 SHMT2 NDUFS1 PNPT1 HSD17B4 GLOD4 MRPL27 MSRB3 AKR7A2 BAK1 MT-CO3 GPT2 MRPS9 DBT MARS2 RFK RHOT2 OTC MTFR2 SDHD SLC25A40 POLG IDH2 IDH3A THNSL1 ATP5IF1 TARS2 MRPL13 GPAM BNIP3L TIMM50 SLIRP SLC25A26 MRPL9 MUL1 MPC1 ATAD3A COMTD1 PUSL1 ATPAF2 MRPS14 GUF1 AMACR POLRMT STX17 ACADSB CBR3 NAXE CCDC90B MRPL16 MRPS28 C15orf61 MPV17L2 ATP5PF NDUFAB1 PANK2 NLRX1 ALDH1B1 SLC25A14 UQCRB MTHFS FARS2 DLAT COA7 HADHB NIT2 LYRM4 SLC25A35 MT-ND2 NLN MGST1 CARS2 CPS1 SDHAF2 MRPL52 GDAP1 FASN SPRYD4 RDH13 COQ9 SLC25A36 MTERF4 ACO2 IMMP2L MRPL48 BPHL BLOC1S1 MRM3 PRORP TIMCC TUFM MICU2 TMEM70 CYP24A1 NDUFV3 ABCB10 SPG7 NDUFB5 PDHA1 LRPPRC STOM PARL KARS1 DNAJC30 PRODH ARMCX3 MTFP1 EHHADH DMAC2 UQCRH PCCB NDUFA2 MCUB MRS2 PARS2 TXNRD2 MRPL17 SCO2 TOMM40L PNPO ACOT2 MRPS10 CASP8 CPT1A HSD17B8 PAM16 SUCLG2 DNAJC11 IBA57 ATP5PD TMEM65 MRPL28 VDAC1 GLUD1 DLD FASTKD5 WARS2
